Paper: PMC11413705
Gene lists read by software from the paper's tables and supplementary files (Rummagene). Names were converted to human gene symbols, whatever the organism studied; row order is not kept.

Column: main.nxml-Table_2-Target
Genes (7): BTLA, CD274, CD47, CTLA4, TIGIT, TNFRSF14, VSIR
